Paper: PMC13815348 (part 1 of 2)
Gene lists read by software from the paper's tables and supplementary files (Rummagene). Names were converted to human gene symbols, whatever the organism studied; row order is not kept.

Column: JCSM-17-e70433-s009.docx-0-Modules_selected
Genes (32): ACTC1, ADRA1A, BDKRB2, CACNA2D1, CACNB4, CHRNA1, CHRND, CHRNG, COLQ, DMD, DTNB, GNRHR, HTR2B, KCND2, KCNIP4, KCNN2, KCNN3, KCNQ5, LRP4, MEGF10, MUSK, NCAM1, PTGFR, PTGFRN, RYR2, RYR3, SCN5A, SNTB1, SNTG1, SNTG2, TNNT2, TRPC1

Column: JCSM-17-e70433-s009.docx-0-Modules_selected_1
Genes (33): ADGRV1, BDNF, CADM1, CADM2, CNTN1, CNTN3, CNTN5, CSMD1, CSMD3, DCC, DKK2, EFNA5, FST, GRIA1, GRID2, NCAM2, NLGN1, NRCAM, NRG1, NRG3, NRXN1, NRXN3, NTNG1, PCDH15, PCDH7, ROBO1, ROBO2, ROBO3, SEMA3A, SEMA3C, SEMA3F, SFRP4, SLIT2

Column: JCSM-17-e70433-s009.docx-0-Modules_selected_2
Genes (34): AKT3, AXL, BMPR1A, BMPR2, EGFR, ERBB3, ERRFI1, GAB1, GRB10, IL17RD, LTK, MAP2K1, MAP2K4, MAP2K5, MAP3K14, MAP4K4, MERTK, MET, PIK3CA, PIK3R1, RAP1A, RAP1B, RAP1GDS1, RAPGEF2, RASA4, SMAD1, SMAD6, SMAD9, TEK, TGFB1, TGFB2, TGFBR2, WWTR1, YAP1

Column: JCSM-17-e70433-s009.docx-0-Modules_selected_3
Genes (33): ADAM12, ADAMTS12, ADAMTS15, ADAMTS20, ADAMTS9, COL10A1, COL13A1, COL19A1, COL1A1, COL1A2, COL21A1, COL23A1, COL24A1, COL25A1, COL3A1, COL4A1, COL4A2, COL5A2, COL8A1, EDIL3, ELN, HAPLN3, LOXL1, LOXL4, OGN, PXDN, PXDNL, SPARC, SULF1, THBS1, THBS3, TLL1, TLL2

Column: JCSM-17-e70433-s009.docx-0-Modules_selected_4
Genes (34): ARHGAP24, ARHGAP26, ARHGAP28, ARHGAP31, ARHGAP42, ARHGEF12, ARHGEF17, ARHGEF26, ARHGEF28, DOCK1, DOCK9, ENAH, FMN1, FMN2, FMNL2, ITGA9, ITGAV, ITGB8, LIMK1, LIMK2, PARVA, PTK2, PTK2B, RAPH1, RHOA, RHOB, SH3PXD2A, SORBS1, VAV2, VAV3, VCL, WASF1, WASF3, WIPF1

Column: JCSM-17-e70433-s009.docx-0-Modules_selected_5
Genes (32): ALDH18A1, ALDH1L2, ALDH3A1, AOX1, ASS1, CPT1A, CRYM, EGLN1, EHHADH, ELOVL4, ELOVL5, ELOVL6, FASN, FOXO1, FOXO3, HAAO, HIF1A, HK2, KYNU, LIPE, LPIN2, MGST1, NOX4, PANK1, PDK4, PFKFB1, PFKP, PNPLA3, PYGL, TXN, UGCG, UGDH

Column: JCSM-17-e70433-s009.docx-0-Modules_selected_6
Genes (32): ADIPOQ, ANGPTL4, ASPN, C1QTNF7, CAV2, CCN1, CCN2, CEMIP, CLU, ENPP2, GPC3, GPC5, GPC6, IGFBP3, KITLG, LEPR, LPL, MEST, OGFRL1, OMD, PDGFC, PDGFD, PLIN1, PODN, PPARG, PZP, RARRES1, SVEP1, THBS1, THBS3, VEGFC, VIT

Column: JCSM-17-e70433-s001.pdf-76-Gene
Genes (44): ACVR1C, ADIPOQ, ADRA2A, APCDD1, ARMC1, BBX, BCL6, BHLHE22, CEBPG, COL4A2, CTTNBP2NL, CYP2A7, DOCK6, EHBP1, GJA5, GOLGA8J, IRS2, ITGB1, JADE1, KAZN, KLB, LPL, LRRC8B, LRRC8C, LTBP1, MED13L, MYH10, MYO10, OXR1, PDE8B, PIKFYVE, PLXNA4, PPARG, RARB, RBPMS, RFX4, SEL1L, SLC15A5, STX12, TIPARP, TMEM132C, UBASH3B, VPS13C, YAP1

Column: JCSM-17-e70433-s001.pdf-77-PDGFC
Genes (47): ADRA1A, ARHGEF26, BLCAP, BTG1, C1orf94, C2CD2, CA2, CCDC57, CEP41, CFTR, DLC1, DUSP4, EBF1, EYS, FAM13A, FFAR4, FGF10, FOXD2, FRMPD3, GEMIN5, IRS2, LAMC2, LEP, LIPA, NFIB, NRXN1, NXNL2, PRKAR2B, PTBP2, RPH3A, SEMA3C, SH3RF1, SLC38A11, SMIM36, SPDYE21, ST3GAL6, TERF1, TLE1, TM4SF18, TRARG1, TRIB2, TUBB2B, VPS13C, VRK1, WDR93, ZNF804A, ZWINT

Column: JCSM-17-e70433-s001.pdf-78-ARMC2
Genes (46): ADCY5, ADH6, ARL4C, BNC2, BNIP3L, BRINP1, CAMK1D, CPM, DIO3, DISC1, DOCK11, DYM, EBF1, EPB41L3, ERRFI1, EYA1, FABP12, FAM241A, FMN2, FOXL2, FRMD4A, GHR, GLI2, HAS2, HECW1, HTR1F, KCNA4, LHX2, M1AP, MAB21L3, MRTFB, NMUR2, NPY1R, OPRM1, PLXNA4, PRICKLE2, RGS17, RNF152, SLC41A2, SMAD6, SNX7, SOCS6, STK32B, TMEM170B, TRANK1, ZC3H11D

Column: JCSM-17-e70433-s001.pdf-79-PCED1B
Genes (47): ADGRD1, ADRA1B, ARNT, BANK1, BRINP1, CAMKMT, CD38, CIDEA, CLINT1, CTAGE1, DEFB1, DPT, DPYSL2, EPB41L2, FAM107B, FZD4, GHR, GSN, INHBA, KIF2A, LRMDA, LRP1B, NELL2, NRG3, OLIG2, PDE3A, PDGFD, PDZD2, PHLDA1, PSMA1, PTH2R, SLC15A5, SLC16A7, SLC18A1, SLC1A2, SLC35C1, SLC38A11, SLC8A1, SOCS6, SOX11, SPOCD1, STK39, TMEM132C, TRMT11, TRPS1, ZBTB20, ZNF875

Column: JCSM-17-e70433-s001.pdf-80-PXDN
Genes (47): ADGRV1, ADH1B, ADH1C, ADIPOQ, ADRA1B, ANG, APIP, AREG, C2CD2, CD200, DAD1, DCTN6, DEFB1, DOK5, EBF1, EDA2R, EML4, FBXO47, FN1, GRM5, HDX, IQANK1, KRT39, LEPROTL1, LPL, MAOA, MARCKS, MMP20, NRSN1, NWD2, PALM2AKAP2, PDE10A, PIK3R1, PRKG1, RBM46, SEMA4F, SGK2, SMIM36, SPRY2, TENM2, TRIB1, TRIM67, WDPCP, WDR11, ZFHX3, ZNF326, ZNF608

Column: JCSM-17-e70433-s001.pdf-81-MRPS33
Genes (45): ANAPC13, ARHGAP28, ATP1B3, CASP8, CCDC85A, CCL8, COL4A1, COX7C, CTTNBP2NL, DSE, EBF1, EPB41L4B, GNG4, HEMK2, HK2, HMGCS2, HNMT, IRX1, JAG1, KCNJ15, LVRN, MAP7D3, MGMT, MYO16, NDEL1, NXNL2, PARD3B, PICALM, PIK3CA, PSG11, RDH10, RFX4, RGMB, SPOCD1, SPON1, SPRY4, TCF4, THBS1, TMC2, TMPO, TNFAIP8, UBE2E3, USP24, ZEB2, ZNF385D

Column: JCSM-17-e70433-s001.pdf-82-C1QTNF7
Genes (47): BPTF, BTBD3, C1GALT1C1, CCDC59, CDH7, CEP78, CITED2, CTAGE1, DLC1, DTNB, DUSP6, FBXO48, GSDMC, HDGFL1, IFNGR2, IGFBP7, KCND2, KCNH8, KIAA1549L, KRT6A, MAN1A1, MAP7D3, MED12L, MFSD2A, MGAT4C, MYO3B, NMBR, NRP2, NTRK2, OPRM1, PDGFC, PPARG, PRXL2A, RAI14, RFX4, SBF2, SEL1L, SESTD1, SGMS1, SOX5, SPTLC3, STARD13, STK38L, STMND1, TCF7L2, TM4SF20, TRARG1

Column: JCSM-17-e70433-s001.pdf-83-GPAM
Genes (47): ACAA2, ADAMTS5, AQR, ARPP21, BBS9, BPNT2, CABLES1, CXCL12, DSCAM, FSCB, HAPSTR2, HSD17B4, IFNGR2, KCNK13, KCNV1, KIF2A, LAMA4, MAGI2, MAP3K7, MDFIC, NAPG, NET1, OR4F16, PDGFD, PHLDA1, PHYHIPL, PIK3CA, PLEKHA8, POU5F1B, PRL, PTPRC, QKI, RAI14, RGR, RTN4, RWDD3, SEMA3A, SIPA1L1, SLC34A2, SLITRK5, SMIM3, SNX18, STAT4, SVEP1, TBC1D30, UNC5C, WDR17

Column: JCSM-17-e70433-s001.pdf-84-BMP3
Genes (46): ACVR1, ACYP2, ADAMTSL1, ADRA2A, ANTXR1, APOOL, ATP6V1H, BBS12, CAMK1D, CAV1, CDH17, CDH20, CPM, CSTF3, DTX1, ERC1, FAR2, FBXO4, FMO2, IMMP2L, IRS2, KAZN, KCNMB2, KPNA3, LAMA4, LARGE1, LCMT1, LSM1, MAP1B, MKX, MYBL2, NEBL, PDGFD, PDZD8, PRICKLE2, RASGRP1, SASH1, SHH, SMIM23, SNX10, TFAP2D, TMEM100, TMEM178B, TMEM64, TRIQK, ZNF608

Column: JCSM-17-e70433-s001.pdf-85-LGI1
Genes (46): ANGPT1, BBS10, BNC2, C1orf87, CASQ2, CCN2, CH25H, CITED2, CTLA4, DIPK2B, DLC1, FAM234B, FBN1, FRG1, GOLGA8J, H3Y1, IFT57, IKZF2, IRS2, KIAA2012, KSR2, LPIN1, LPP, LRRK2, MAN1A1, NKAIN3, NNT, NRSN1, PDZRN3, PID1, PIK3C3, PRUNE2, PTPRG, RAB8B, RDX, ROCK1, SRGAP1, STK32A, STS, TAFA5, TENM4, TENT5A, TIMELESS, TRIB1, ZEB2, ZMIZ1

Column: JCSM-17-e70433-s001.pdf-86-PEX5L
Genes (45): ACER2, ADAMTS6, ADCY2, ADRA2A, APELA, ARL4A, BPNT2, BTBD3, COL21A1, CRB1, DIP2C, DISC1, DKK2, EFEMP1, EPHA7, FANK1, FRMD4A, IGFBP3, ITPK1, MREG, MTHFD1L, MYLK, MYO10, NOTCH2, NRIP1, NXF3, OR10P1, PDE5A, PEX11A, PKN2, PNRC1, PRKD1, PTPRG, RASGRP1, RBPJ, SARAF, SEMA6D, SFXN1, SPINK6, STS, TRABD2B, TRPS1, VSTM2L, WNK2, ZCWPW2

Column: JCSM-17-e70433-s001.pdf-87-KLF4
Genes (47): ABHD5, ADAM12, ANKFN1, ANKRD50, ATF6, BANK1, CALCRL, CIDEC, CYP7A1, DUSP4, DUSP6, ELOVL5, EMX2, ERC2, EYA1, FCHSD2, FMN1, GEMIN5, IFNGR1, IGF1R, KCNU1, KITLG, LIMCH1, MAD2L1, MRPL15, MSX2, NRXN3, PENK, PRDM10, RAPGEF2, RBBP8, RPL10L, RTN4, SH3BGRL2, SLC39A10, SLC4A3, SLC9C2, SNCA, SOX5, SYN3, TLE4, TRPA1, USP9Y, VPS4B, VRK2, ZEB2, ZNF521

Column: JCSM-17-e70433-s001.pdf-88-VIT
Genes (47): ADAMTS5, AKR1C3, ANGPT1, ATP6V0D2, ATP9A, C2CD2, CDH17, CGNL1, CIDEC, COQ7, CSRP2, CXADR, DOK5, EDNRB, EPHA3, ESRRG, EXO1, FGF14, GAS1, GPC6, GRK3, GYPC, HILPDA, HS3ST3B1, MAD2L1, MAGI2, MAX, MCTP2, MME, MSX2, NEDD9, NOCT, PLCB1, PTP4A2, PTPRG, RASGEF1B, RBM46, RFTN2, SEL1L, SERPINI1, SYBU, TBL1XR1, THADA, VAPA, ZNF385B, ZNF385D, ZNF521

Column: JCSM-17-e70433-s001.pdf-89-CELF4
Genes (46): ABHD5, ADAM28, APCDD1, ASB3, ASPH, ATP10A, ATP2B1, CATIP, CCDC71L, CCDC88C, CDC73, CSRP2, DEPDC1, DUSP10, ESD, FGF9, GALNT17, GATB, GMDS, GRB10, HNMT, HS3ST3A1, HS3ST4, ID4, IRX5, KCNQ3, KCNQ5, MET, MYH10, NR2F2, NREP, PLEKHM3, PTBP2, PTPRG, RAI14, RARB, SERINC2, SFRP1, SHROOM3, SLX4IP, TACR1, TGFBR3, THSD7B, TRHR, VIM, ZNF521

Column: JCSM-17-e70433-s001.pdf-90-CHRM3
Genes (47): ABLIM1, ADGRB3, AGBL4, AGMO, AZGP1, BRMS1L, C21orf91, C5, CHST9, CIDEA, CTDSPL, DSPP, EBF1, EYA1, FGF2, FSIP1, HHIP, IGSF5, IL1RAP, KCNJ16, LCMT1, LGALS3, LRMDA, LRP1B, MAMDC2, MEIS1, MTR, NCKAP5, NIN, NPVF, NRIP1, PDK4, PPARGC1A, PPP4R3B, PRKCH, PRKN, PSMA1, PTPRD, SALL3, SHH, SLC19A3, TCERG1L, TMEM44, TMEM64, TNP1, TPK1, TTC28

Column: JCSM-17-e70433-s001.pdf-91-HSD17B12
Genes (47): ADAT1, APCDD1, ATP9A, BICD1, BMP3, C10orf90, C1R, CDC14B, COL6A3, CXADR, DPP6, EEA1, EFR3A, ELOVL5, ENC1, FAM234B, FRMD3, GFRA1, GNA14, GPC5, GRIN2B, INSIG1, IPO5, KCNV1, KLF4, LIPA, MTHFD1L, MYH10, NEK10, NMBR, NTRK2, PHLDA1, PIK3CG, PTPRU, PUM3, RIMS2, RUNX1T1, SCEL, SLC35G4, SLC6A2, SPON1, THBS1, TLL1, TMEM132C, TRIB1, VPS13C, ZNF648

Column: JCSM-17-e70433-s001.pdf-92-STK38L
Genes (46): ABTB3, ADAM12, AKNAD1, ANK2, ARHGEF26, C14orf132, C9, CCDC3, CD164, CEMIP2, CLVS1, CNTN6, COL3A1, CPA1, CTNND2, CXADR, DOCK1, EEA1, ENTPD4, GABRE, HEMK2, KCNE4, KIZ, KRT35, LONRF2, LRRC8B, MAN1A1, MCTP1, MTMR12, PARD3B, PEX5L, PIK3R1, PLEKHA2, PTEN, PTPRC, RDX, RHOU, RYR2, SCEL, SEMA3C, SH3GL2, SSUH2, SULF1, TIPARP, TRUB1, ZNF648

Column: JCSM-17-e70433-s001.pdf-93-TNFSF10
Genes (46): ACKR2, ACOT7, ATP23, BRINP1, CAMK1D, CASP8, CCND2, CLMP, CPEB4, CSMD3, DAPK1, DOCK6, FAM234B, FAR2, FNDC1, GABBR2, GGTA1, HEMK2, ID4, IL1RAP, ISCU, MMP2, MYCBP2, NFIA, NRXN3, NUDT12, PCDHB1, PIK3C3, PLXNA4, RASA1, RASAL2, REV1, SOX5, SYN3, TBX5, TBXT, TFPI, TIAM1, TPRG1, TTC29, UBE2L5, VTCN1, ZC3H11D, ZFAND5, ZFHX3, ZNF385B

Column: JCSM-17-e70433-s001.pdf-94-SOX2
Genes (47): ACYP2, BRINP1, CACHD1, CAMK1D, CCNL1, CLMP, CSF1, DDO, EFNA5, ELOVL5, EMB, ESR1, FOXN2, GFPT2, GK, GPC6, GPR55, HAS2, HDAC9, HECW2, HIVEP3, HLX, KHDRBS1, KIAA0040, KPNA4, LARGE1, LEP, LRRC3B, MAGI2, NOVA1, PCK1, PDE4B, PDE8B, PGRMC2, PROX1, PTCHD4, PTPRT, RAP2B, RASGRP1, RBPMS, RGL1, SCG2, SEMA6A, SNCA, SSB, TPM4, WDR25

Column: JCSM-17-e70433-s001.pdf-95-IGSF11
Genes (47): ABLIM1, ADRA1A, AKIRIN2, ANGPT1, ASPH, CCDC3, CLSTN3, DGKI, EIF2AK3, EIF3E, ELF5, EMX2, ESM1, ETV5, FERRY3, GEMIN5, HDAC9, IGF1, INTU, KSR1, LRRC8B, METTL15, MYEOV, MYLK, NCKAP5, NCOA7, PID1, PLCZ1, PLEKHG7, POU6F2, PRDM5, PRKG1, RDH10, RFX8, RIPOR2, S100A10, SEL1L, SLC15A5, SMNDC1, SPAG16, SPATA13, TCF7L2, TEX29, TM4SF18, TMEM269, TNFSF10, TRIM42

Column: JCSM-17-e70433-s001.pdf-96-EYA2
Genes (47): AIG1, APBB1IP, ATL2, ATP2C1, B3GALT1, BRINP1, CACNA1D, CITED2, COBL, COL5A2, CTAGE1, DDR2, FERMT2, FGF1, FGF9, HEPHL1, IL31RA, ITM2B, KCNIP4, KCNJ6, KCTD16, KIAA2012, KIF7, LRMDA, MACF1, MAFB, MRPL15, NAALADL2, NAF1, NAT8, NHS, NPNT, NPR3, PAPPA2, PKIA, RBM46, RBMS3, SEL1L2, ST3GAL6, SUCLA2, TCERG1L, TGFBR2, TPTE, TRPM1, WSCD1, ZNF521, ZSWIM2

Column: JCSM-17-e70433-s001.pdf-97-CALML3
Genes (45): ADAMTS15, CELF2, CHL1, CHST11, CNGA2, COBLL1, CYB5A, DSE, FAM13A, FAM240C, FOXP1, GLIS3, IGF1R, INTS7, KCNH1, KMT2E, KRT5, LHFPL2, LIPE, MELK, MMP28, MYO3B, NALF1, NBEA, NCAM2, NREP, NUDT7, PLEKHG4, PLXNA4, PPFIA2, PTPRG, RND3, RSPO3, SLC35F1, SLIT3, SOHLH2, STIM2, SUB1, SYBU, SYN3, TIPE3, TRIB2, TSN, TSPAN11, YLPM1

Column: JCSM-17-e70433-s001.pdf-98-INTU
Genes (47): ADGRL3, AGBL4, AKR1C3, ALG9, ANXA5, APCDD1, APLP2, ATP6V1C1, ATP6V1H, ATP8B4, BTG1, CEP162, CES1, CITED2, CLMP, COBL, CPEB2, CRTC3, CTTNBP2, EDA2R, EED, ETS1, FLRT2, FNDC3B, IQSEC1, JAG1, KCNA4, KLF6, MBIP, OSR1, PDE4B, PNMA8A, RPA2, SHQ1, SMARCE1, SNX19, SPAG17, SRGN, STAT4, TIAM2, TOP1, TRIB1, TRIM27, TRPM8, TTC29, UNC93A, XPNPEP2

Column: JCSM-17-e70433-s001.pdf-99-SLC22A23
Genes (47): ADAMTS16, AGBL4, AGMO, AHR, ANTXR1, C19orf81, CAMK1G, CEMIP2, CWC27, CYLC2, FABP5, FAM107B, FAM13A, FAM240B, GFRA1, GPC5, GRK5, HCRTR2, HDAC2, HS3ST2, LAMA3, LCLAT1, LEP, LHFPL6, MED30, MFAP5, NEK7, OLA1, PAPPA2, PNPT1, PPP1R21, RHOB, SCN5A, SEMA3C, SHB, SLC16A12, SLC35D1, SLC38A1, SLC39A11, SPRY4, TANK, TLE4, TMEM132C, TMEM144, XPNPEP2, ZBTB7C, ZC3H15

Column: JCSM-17-e70433-s001.pdf-100-EBF1
Genes (47): ABLIM1, AP3S2, ARHGEF7, ATP6V1H, CDC42EP3, CDYL, CELF2, CMC2, DENND1A, DOCK4, DUSP23, EBF1, ELMO1, FAM240B, FBXO8, GNG11, GRK3, GRM3, HAUS8, KIRREL3, L3MBTL4, LAMA4, LHX8, MAPK4, NABP1, NREP, NRG3, NRXN3, OSR1, PREX2, PTP4A1, PTPRD, PTPRU, RASGRP1, RERG, RIMOC1, RNF32, S1PR3, SLC6A2, SMIM3, SNRPB2, ST6GALNAC3, ST8SIA2, THBS1, TRHR, ZNF212, ZNF765

Column: JCSM-17-e70433-s001.pdf-101-TENM2
Genes (46): ACO1, ADAMTS6, CAMK4, CAV1, CCDC85A, CCDC88C, CDH12, CENPC, CLIC6, DLC1, DLD, DNAH9, DSCAM, ENTPD7, ESF1, FAM184B, GK2, GPC6, ICA1, IGSF23, INPP4B, ITGA1, LAT, LYPD6B, MAP2, MAP2K5, MAT2B, MB21D2, MRPS22, MYL4, NMBR, PCDH9, PLCXD2, S100A10, SEC23B, SLC25A17, SLC9A9, SMPDL3A, SNAI2, SPATA17, STAC, STAMBPL1, SULT1B1, TMEM178B, UQCRFS1, ZNF804B

Column: JCSM-17-e70433-s001.pdf-102-LAMTOR5
Genes (47): ACTBL2, ANKRD46, ARHGAP5, BACE2, BCL6, CAST, CCDC91, CRLS1, DLG2, EDIL3, EXT1, EYS, FRMD4A, FTH1, FZD10, GAREM1, GRM7, GSDMD, HELZ, HS2ST1, INPP5F, IRX1, ITGB3BP, KCNH8, KCTD15, KIF16B, LEP, NAALADL2, NID1, NMBR, OLA1, PLCB1, POU2AF2, PRUNE2, RAI14, RASA2, RIPOR2, SFSWAP, SLC1A2, SPECC1, SPIDR, TCF12, TGFB2, TRIM71, UQCRFS1, VAV3, ZNF184

Column: JCSM-17-e70433-s001.pdf-103-TRABD2B
Genes (47): AACS, ACSS3, ANKRD46, ARRDC4, BCAR3, C1GALT1, CALCOCO1, CAPZA3, CCN1, CHODL, CLINT1, CPM, CRPPA, DSEL, FST, FTCDNL1, GPR156, HAS2, IBTK, IL1R1, KIAA0825, KIF26B, LARP1B, LMBR1, LRFN5, MAF, MAGI1, MSRB3, PARVA, PAX5, PDZRN3, PTGDR, RGCC, RHOB, RHOBTB3, SCG2, SLIT3, THEM4, THSD7B, TMCO5A, TMPO, TRPM8, TSC22D3, TSPAN2, ZNF184, ZNF507, ZPLD1

Column: JCSM-17-e70433-s001.pdf-104-SKAP2
Genes (45): ASIC2, CASP8, CPQ, CYP2A6, EFNA5, ETS1, FABP12, FAM13C, FKTN, FRMD4B, GPR88, HECW2, IGF1R, INTS7, IQSEC3, JADE1, KATNAL1, KIAA1549L, KLF4, MBNL1, NPR1, OPRM1, PID1, PLEKHB2, PLEKHH2, PTHLH, RFPL4B, RPE65, SC5D, SDK1, SESN3, SHOX2, SPATA31A6, ST6GAL2, TCF7L2, TERF1, THBS1, TSHZ2, TSPAN11, U2SURP, UBE2V2, VPS13B, WASF3, ZFP42, ZSCAN9

Column: JCSM-17-e70433-s001.pdf-105-PDGFD
Genes (47): ADAM12, AFG2A, ANKRD55, APP, ATP8B4, B3GAT1, BBS9, BCO1, BTBD3, CCNG1, CD83, CDON, CFAP161, CHRM2, CLMN, COP1, CUBN, DCLK1, DMRTA1, DUSP6, E2F6, EGF, EYA2, FGF1, FRMD4A, GALNTL6, GOLM1, ITSN2, KPNA3, LAMTOR5, LEKR1, LRRC61, LYRM1, MAP3K8, NALF1, NR2F1, PLXNA2, PLXNA4, PRUNE2, PTPRG, RIMKLB, SDC1, SEMA6A, SPON1, TACC1, TTC33, ZNF383

Column: JCSM-17-e70433-s001.pdf-106-LRRC28
Genes (46): ABCA8, ABTB3, ACVR2A, ADAM12, ADGRF1, ADGRL2, ADRA1B, ALCAM, ANO2, BBS10, BCL11B, C1QTNF7, CCDC34, CD38, CHODL, CHRM3, DACT1, DNAJB9, EPS8, FASTKD2, FLI1, FOXD2, GAS1, GBE1, GPRC6A, INSIG2, IRS2, ITGB1, JAG1, KIF13B, KIF6, LAMA4, MYCBP2, MYLK, NRP2, PLEKHM3, PRUNE2, SCYGR5, SLIT2, SPOPL, SYN2, SYT13, TCF7L2, TMEM132D, WDFY2, XPNPEP2

Column: JCSM-17-e70433-s001.pdf-107-ALOX5AP
Genes (47): ACER3, ADGRL4, ARL4C, BNC2, C6, CD109, CLIC6, CNTN6, CSMD2, DUSP4, EFNA5, EIF2B3, F5, GDF6, GGT5, GLI3, GPR141, GSTA2, GZMB, IFNGR2, INTS7, KLRK1, KRT83, LDB2, MBNL1, MCC, MTX2, NDRG1, OGFRL1, PCOLCE2, PCSK5, PDE8B, PTPN20, RFX8, SERBP1, SETBP1, SLC41A2, SNX18, SNX19, ST3GAL1, ST6GALNAC3, TENM2, TMEM232, TRIM42, TSPAN14, WEE1, ZMAT4

Column: JCSM-17-e70433-s001.pdf-108-MYOCOS
Genes (47): C1QTNF7, CADM2, CDRT4, CNTN6, CSMD2, DNAJB9, EXOG, FAM151B, FAM9C, FAR2, FREM1, FZD8, HDAC2, HGF, ITGA8, ITGB8, ITPR2, JMJD1C, KLHL13, KSR2, MAF, MBNL2, MGMT, NFIB, NRCAM, PCDH9, PLXNA4, PRKN, PSMF1, RFTN1, RND3, S1PR3, SH2B3, SH3D19, SLC12A2, SS18, SVEP1, TANC1, THSD7B, TIAM2, TLK2, TNFAIP3, TTLL7, UBE2V2, VRK2, ZBTB7C, ZNF385D

Column: JCSM-17-e70433-s001.pdf-109-HAO1
Genes (47): AKAP12, ANGPT1, ANK2, ARHGAP28, BACH2, CAMK1D, CAMKMT, CDKN2B, CELF2, CGA, COG6, COL25A1, COL3A1, COL4A1, DAP, ERGIC1, EYA2, FBN1, FGF2, FGFR2, GOLIM4, GPRC5D, GSTM5, LHFPL6, MAN2A1, MMP2, NR3C1, NTRK3, PABPC1, PLCXD2, PPARGC1A, PPFIA2, PPP2R2B, PREP, RPL37A, SORBS2, SPECC1, SYN2, SYNE1, TLN2, TMC1, TSC22D2, VAPA, XG, ZMIZ1, ZNF18, ZNF529

Column: JCSM-17-e70433-s001.pdf-110-MMP2
Genes (47): ANKRD46, ANKRD55, APBB1IP, ATP5F1C, C8orf34, CFL2, CXCL8, DAB1, DIAPH3, DUSP10, GABRR3, GAREM1, GMPS, KLHL29, MAGEF1, MAGI1, MGAT5, MUSK, NFKBIA, NOCT, NR3C1, NUDT4, PALM2AKAP2, PFKP, POU3F1, PREP, PTPRD, RTKN2, SASH1, SEC23A, SEL1L, SEPTIN11, SOD3, SOX4, SPIDR, ST18, TFPI, TLL1, TSKU, TTC33, UCK2, UGCG, UQCRFS1, WWC2, ZNF280D, ZNF695, ZSWIM6

Column: JCSM-17-e70433-s001.pdf-111-ARL13A
Genes (47): ABLIM1, ADCY8, ADTRP, ANGPT4, ARHGEF40, CACNA1E, CBLN2, CCDC40, CDO1, CELF2, CHRM3, CPEB4, CWH43, DAD1, DOCK9, EFNB2, EGR2, EPB41L3, FZD4, GRM7, IGSF23, JADE1, LAMA4, LIMA1, MAP4K4, NDRG1, NFIL3, NSG1, PAK5, PCDH20, PHLDA1, PRKCH, PTPRD, PTPRF, RAB4A, ROCK2, RUNX1, SEMA3A, SH3GLB1, SMAP2, STEAP1, THSD4, TIE1, TMEM132C, TMEM138, TMEM65, ZEB2
